Gene lists read by software from the paper's tables and supplementary files (Rummagene). Names were converted to human gene symbols, whatever the organism studied; row order is not kept.

Genes (14): HSPB8, C3, HMX1, C5, H1-1, H1-5, C2, C4A, H1-2, H2BC21, C7, C9, C6, C12orf57
Column: e-69-o1812.pdf-0-Unnamed_0

Paper: PMC3885066
